Gene lists read by software from the paper's tables and supplementary files (Rummagene). Names were converted to human gene symbols, whatever the organism studied; row order is not kept.

Genes (2): TSPO, DBI
Column: BPA-24-631.nxml--Abbreviation
Caption: The lexical change (Table **1**)  Aliases for translocator protein (18 kDa)PBRPTBRMBRIBPPBBSBPBSBzrpMdrcDBIpk18Pkbsω 3TSPO

Paper: PMC8029074
